Paper: PMC8791220
Source: Rummagene, which extracts columns of genes from supplementary tables. Genes are given as human symbols even where the study used another organism, and not in the table's order.

Column: aging-14-203812-s003.xlsx-downturn_genes_GO_BP-Genes
Caption: (fGSEA) package, to interpret coordinate changes in the transcriptomes of 28m over 24m samples (**Supplementary File 2**)
Genes (41): ACTA1 ANAPC16 ATP5F1D COA3 COPS7A COX7B DMAC2L DNAJB2 DNAJC19 EGLN1 EIF4A2 EMG1 FHL1 FIS1 HADHB HSPA8 MCTS1 MIPEP MLLT11 MLLT3 MRPS17 MYBPC1 MYL2 NAPB NDUFA13 NDUFB6 NDUFB9 OAZ1 OTUB2 PFKFB1 PSMA5 RNF7 RPL32 RPS17 RWDD1 SMARCD3 SRP19 TIMM8B TMOD4 TPM1 UQCRB

Column: aging-14-203812-s003.xlsx-downturn_genes_GO_BP-Unnamed_9
Caption: (fGSEA) package, to interpret coordinate changes in the transcriptomes of 28m over 24m samples (**Supplementary File 2**)
Genes (53): ATP5F1A ATP5F1B ATP5F1D ATP5MC3 CACYBP CHCHD3 CHTOP COPS7A COX16 COX7A2L DNAJC19 EGLN2 FIS1 G6PC3 GABARAPL2 HADHA HSPA8 HSPB1 LDHB MDH2 MRPS16 MYBPC1 MYOZ3 NDUFA13 NDUFA7 NDUFB8 NDUFS7 NDUFV3 NEDD8 OAZ2 PAM16 PINK1 PPP1R11 PSMA5 PSMB6 RBM15 RNF7 RPL10 RPL32 RPL41 RPS17 RPS28 SLC25A3 SMPX TIMM13 TIMM8B TLE5 TMOD4 TNNT3 TPM1 TUBA4A UBE2B UQCRQ

Column: aging-14-203812-s003.xlsx-downturn_genes_GO_BP-Unnamed_10
Caption: (fGSEA) package, to interpret coordinate changes in the transcriptomes of 28m over 24m samples (**Supplementary File 2**)
Genes (55): ADIPOR1 ASB11 ATP5F1A ATP5F1C ATP5PD ATP6V0B BLOC1S1 CHCHD10 CHTOP COXFA4 DNAJC19 ETFDH FAM162A FIS1 GLO1 GOT1 HIGD1A HSPA1L MCEE MFN1 MRPS14 MRPS16 MYL1 MYL2 MYL3 MYOZ1 NDUFA11 NDUFA13 NDUFAB1 NDUFB8 NEDD8 NSFL1C PAM16 PDCD7 PET100 PHYH PSMA5 PSMA6 PSMB6 RBM15 RPL10 RPL31 RPL32 RPS28 RPS5 TIMM13 TIMM22 TMOD4 TNNT3 TOMM20 TOMM7 TPM1 UQCRB UQCRFS1 USP19

Column: aging-14-203812-s003.xlsx-downturn_genes_GO_BP-Unnamed_11
Caption: (fGSEA) package, to interpret coordinate changes in the transcriptomes of 28m over 24m samples (**Supplementary File 2**)
Genes (52): ATP5F1A ATP5F1C ATP5PB ATP5PF ATP5PO BSG CHCHD3 COX17 COX4I1 CYCS ETFA ETFDH FIS1 KCNJ12 KGD4 MDH1 MDH2 MFF MRPS24 MYL2 MYL3 MYOZ2 NDUFAB1 NDUFB7 NDUFB8 NDUFV1 OAZ1 PARK7 PDCD5 PDCD7 PHYH PSMA6 PSMB6 PSMB7 RNF7 RPL12 RPL31 RPLP1 RPS27L RPS5 SNRNP70 SRSF1 TIMM10 TIMM13 TIMM22 TIMM23 TNNC2 TNNI2 TOMM20 TPM1 USP19 VEGFA

Column: aging-14-203812-s003.xlsx-downturn_genes_GO_BP-Unnamed_12
Caption: (fGSEA) package, to interpret coordinate changes in the transcriptomes of 28m over 24m samples (**Supplementary File 2**)
Genes (57): ABTB1 ACADM ANKRD9 ATP5F1C ATP5MC2 ATP5MC3 ATP6V1F CHCHD10 COA8 COQ7 COX14 CYCS DNAJC15 ETFA GDAP1 HSPA8 KLHL41 MDH2 ME3 MRPL18 MRPS12 MRPS14 MYL3 NDUFA11 NDUFA13 NDUFAB1 NDUFB6 OAZ2 PAM16 PARK7 PSMA5 PSMA6 PSMB4 PSMB6 PSMB7 PSMD6 RPL12 RPLP1 RPS27L RPSA SDHC SNX3 SRSF1 TCAP TIMM10 TIMM13 TNNC2 TNNI2 TNNT3 TOMM7 TPM1 UQCR11 UQCRC2 USP19 VAPA ZCRB1 ZFAND6

Column: aging-14-203812-s003.xlsx-downturn_genes_GO_BP-Unnamed_13
Caption: (fGSEA) package, to interpret coordinate changes in the transcriptomes of 28m over 24m samples (**Supplementary File 2**)
Genes (49): ACADM ADIPOR1 AIP ALDOA ATP5F1C ATP5MC1 ATP5MC3 ATP5MF ATP5PD ATP5PF COA6 COX20 COX5B COX7C CWC15 DYNLL2 MFF MFN1 MRPS12 MRPS21 MRPS7 NDUFB10 NDUFB6 NDUFB8 NUDT19 PSMA4 PSMA5 PSMA6 PSMB4 PSMB6 PSMB7 PSMD6 RPL12 RPL24 RPLP0 RPLP1 RPS27L RPSA SDHC SNX3 TCAP TIMM23 TNNC2 TNNT3 TOMM20 TPM1 UQCR10 UQCRH ZCRB1

Column: aging-14-203812-s003.xlsx-downturn_genes_GO_BP-Unnamed_14
Caption: (fGSEA) package, to interpret coordinate changes in the transcriptomes of 28m over 24m samples (**Supplementary File 2**)
Genes (49): ACADM ACADS ATP5MG ATP5PD ATP5PF CHCHD10 COX16 COX20 COX5B COX6A2 COX6C CWC15 ENO3 FXN MFF MLLT11 MRPS10 MRPS12 MRPS18A MRPS7 MYOZ3 NDUFA11 NDUFB10 PAM16 PFKM PFN2 PSMA4 PSMA6 PSMB3 PSMB4 PSMB6 PSMB7 PSMD6 PSMD7 RPL36A RPLP0 RPS10 RPS27L RPSA SCN1B TEFM TIMM13 TIMM22 TNNI2 TNNT3 TOMM20 UQCR10 UQCRC2 YBX1

Column: aging-14-203812-s003.xlsx-downturn_genes_GO_BP-Unnamed_15
Caption: (fGSEA) package, to interpret coordinate changes in the transcriptomes of 28m over 24m samples (**Supplementary File 2**)
Genes (48): ACADS ACAT1 AIP ATP5MC2 ATP5MC3 ATP5PB ATP5PD COX5A CYB5R1 GAPDH GDAP1 HK2 KLHL41 LSM2 MRPL14 MRPL36 MRPS12 MRPS7 MYL3 MYOZ1 NDUFB11 NSFL1C POLB PSMA4 PSMA6 PSMB1 PSMB3 PSMB4 PSMB7 PSMD6 PSMD7 RPL23A RPL36A RPLP0 RPS10 RPS28 RPSA SCN1B SDHB TCAP TIMM10 TIMM23 UBC UQCRB UQCRC2 UQCRFS1 UQCRH YBX1

Column: aging-14-203812-s003.xlsx-downturn_genes_GO_BP-Unnamed_16
Caption: (fGSEA) package, to interpret coordinate changes in the transcriptomes of 28m over 24m samples (**Supplementary File 2**)
Genes (45): ACAT1 ARAF ATP5MC2 ATP5MC3 ATP5PB ATP5PD ATP5PO COQ10A COX6A2 COX7C DECR1 DNAJC15 EIF3M FBP2 GTF2H5 MRPL14 MRPL23 MRPL36 MRPS7 MYL11 MYOZ2 NDUFB5 NDUFB6 NDUFC2 PFN2 PRDX3 PSMA4 PSMA6 PSMB1 PSMB4 PSMB7 PSMC6 PSMD6 PSMD7 PTTG1 RPL23A RPL36A RPL7A RPS24 TIMM10 TIMM13 TIMM22 TNNI2 UBL5 VTI1B

Column: aging-14-203812-s003.xlsx-downturn_genes_GO_BP-Unnamed_17
Caption: (fGSEA) package, to interpret coordinate changes in the transcriptomes of 28m over 24m samples (**Supplementary File 2**)
Genes (43): ACTA1 ALDOA ATP5F1B ATP5MC2 ATP5PB ATP5PD ATP5PO COX6A2 CPEB1 DECR1 KLHL41 MALSU1 MRPL11 MRPL13 MRPL36 MRPL42 MRPS18C MRPS7 NDUFB11 NDUFB4 NDUFC1 NEDD8 PHF5A PSMA4 PSMB3 PSMB4 PSMB7 PSMC3 PSMC6 PSMD6 PSMD7 RPL7A RPS17 RPS29 SDHB SRP14 TCAP THOC7 TIMM10 TIMM23 TOMM20 UBE2G1 UQCRH

Column: aging-14-203812-s003.xlsx-downturn_genes_GO_BP-Unnamed_18
Caption: (fGSEA) package, to interpret coordinate changes in the transcriptomes of 28m over 24m samples (**Supplementary File 2**)
Genes (38): ATP5MC1 ATP5PB ATP5PO CHCHD2 COX6B1 EMG1 LARS2 LSM2 MFF MRPL42 MRPL54 MYL1 NDUFB3 NDUFB5 NDUFS7 PINK1 PSMB1 PSMB3 PSMB4 PSMC3 PSMC6 PSMD6 PSMD7 PTTG1 RPL36 RPL7A RPS10 RPS15A RPS17 SCN1B SDHC SNRNP70 SRP14 TBL1XR1 TIMM22 UBA52 UQCRH USE1

Column: aging-14-203812-s003.xlsx-downturn_genes_GO_BP-Unnamed_19
Caption: (fGSEA) package, to interpret coordinate changes in the transcriptomes of 28m over 24m samples (**Supplementary File 2**)
Genes (36): ASB10 ATP5MC2 ATP5MF ATP5MG ATP5PO BLOC1S1 CDC34 COX20 DNAJC15 FAM162A KLHL41 MFF MRPL11 MRPL33 MRPL51 MYL2 NDUFB2 NDUFB4 PINK1 PSMA4 PSMB1 PSMB3 PSMB4 PSMC3 PSMD7 RHOT2 RPL36 RPLP2 RPS15A RPS17 RPS28 SDHD SRSF2 TIMM10 UBC UBL5

Column: aging-14-203812-s003.xlsx-downturn_genes_GO_BP-Unnamed_20
Caption: (fGSEA) package, to interpret coordinate changes in the transcriptomes of 28m over 24m samples (**Supplementary File 2**)
Genes (37): ATP5MC1 ATP5MF ATP5MG ATP5PO CHCHD3 COX17 COX5B COX6B1 DCAF11 ECSIT EMG1 MFF MRPL11 MRPL33 MRPL55 MTRF1 MYL3 NDUFS4 NDUFV3 PHF5A PSMA4 PSMB1 PSMB3 PSMC2 PSMC6 PSMD7 RPL24 RPL36 RPL7A RPLP2 RPS15A SDHB SNRNP27 TEFM TOMM20 TOMM7 UBC

Column: aging-14-203812-s003.xlsx-downturn_genes_GO_BP-Unnamed_21
Caption: (fGSEA) package, to interpret coordinate changes in the transcriptomes of 28m over 24m samples (**Supplementary File 2**)
Genes (35): ACAT1 ATP5F1B ATP5PB COA8 COX6B1 COX7A2L DCAF11 DNAJC15 FXYD1 GDAP1 MFF MFN1 MRPL11 MRPL55 NDUFB3 NDUFS3 NDUFV2 PSMA4 PSMB1 PSMC2 PSMC3 PSMC6 RPL13 RPL36 RPL38 RPLP2 RPS15A RPS17 SEC61G SNRNP70 SRSF5 TBL1XR1 UBC UBE2B UQCRH

Column: aging-14-203812-s003.xlsx-downturn_genes_GO_BP-Unnamed_22
Caption: (fGSEA) package, to interpret coordinate changes in the transcriptomes of 28m over 24m samples (**Supplementary File 2**)
Genes (35): ATP5F1B ATP5F1E ATP5MC1 ATP5MF CHCHD3 COX7A2L CYCS ESRRA GEMIN7 HK2 MRPL42 NDUFB2 NDUFS8 NDUFV1 NDUFV3 PSMA5 PSMB1 PSMB3 PSMC2 PSMC3 PSMC6 RPL13 RPL36 RPL38 RPLP2 RPS20 SRSF2 SRSF5 TIMM10B TNNT3 TOMM20 UBA52 UBC UBE2G1 WSB2

Column: aging-14-203812-s003.xlsx-downturn_genes_GO_BP-Unnamed_23
Caption: (fGSEA) package, to interpret coordinate changes in the transcriptomes of 28m over 24m samples (**Supplementary File 2**)
Genes (36): ABTB1 ATP5F1D ATP5F1E ATP5MC1 ATP5MG CHCHD1 COPS5 DNAJC19 FEM1A GDAP1 GEMIN7 HSF2 ME3 MTRF1 NDUFA8 NDUFS7 NDUFS8 NDUFV2 PSMA5 PSMC2 PSMC3 RPL13 RPL29 RPL37 RPL38 RPLP2 SNRNP27 SPCS1 SRSF6 TBL1XR1 TIMM10B TNNI2 UBA52 UBC UBE2R2 UQCR10

Column: aging-14-203812-s003.xlsx-downturn_genes_GO_BP-Unnamed_24
Caption: (fGSEA) package, to interpret coordinate changes in the transcriptomes of 28m over 24m samples (**Supplementary File 2**)
Genes (39): ABTB1 ADSS1 ALDOA ATP5F1B ATP5F1D ATP5MF ATP5MG CEP43 CHCHD1 COPS4 ECSIT FAM162A KLHL21 MRPS24 NDUFA7 NDUFS6 NDUFS7 NDUFV1 PINK1 POLR2I PSMA6 PSMB1 PSMB3 PSMC3 RPL13 RPL17 RPL37 RPL38 RPS10 SEC61G SRSF5 SRSF6 TCAP TIMM10B TIMM8B TRPM4 UBA52 UBC UQCRC2

Column: aging-14-203812-s003.xlsx-downturn_genes_GO_BP-Unnamed_25
Caption: (fGSEA) package, to interpret coordinate changes in the transcriptomes of 28m over 24m samples (**Supplementary File 2**)
Genes (33): ADSS1 ALDOA ATP5F1B ATP5F1E COMMD1 FIS1 GEMIN7 IMMP1L MRPS24 MRPS25 NDUFA6 NDUFA7 NDUFA8 NDUFS4 NDUFS6 NDUFV2 NSFL1C PAIP1 PFDN5 POLR2K PSMA6 PSMB1 PSMB3 PSMC2 RPL17 RPL37 RPL38 RPS10 RPS13 RPS21 TBL1XR1 TOMM7 UBA52

Column: aging-14-203812-s003.xlsx-downturn_genes_GO_BP-Unnamed_26
Caption: (fGSEA) package, to interpret coordinate changes in the transcriptomes of 28m over 24m samples (**Supplementary File 2**)
Genes (33): ALDOA AP4S1 ATP5F1D AURKAIP1 CDC34 CHCHD3 COX14 COX20 CRYAB IDH2 MRPS23 MRPS24 MRPS25 NDUFA5 NDUFA7 NDUFS3 NDUFS4 NSFL1C PFDN5 PSMA4 PSMB1 PSMC2 RABGGTB RPL17 RPL37 RPS10 RPS13 SLC25A26 SNRPB TOMM7 UBA52 UBC YWHAG

Column: aging-14-203812-s003.xlsx-downturn_genes_GO_BP-Unnamed_27
Caption: (fGSEA) package, to interpret coordinate changes in the transcriptomes of 28m over 24m samples (**Supplementary File 2**)
Genes (30): ACADM AIP ATP5F1E COXFA4 KLHL41 LMCD1 MRPS18A MRPS23 MRPS24 MRPS25 NDUFS3 NDUFV3 PINK1 POLR2L PSMA4 PSMB1 PSMC2 PSMC6 RPL17 RPL41 RPS10 RPS13 RPS5 SNTA1 SRSF6 TIMMDC1 TRPM4 UBA52 UQCRC2 VTI1B

Column: aging-14-203812-s003.xlsx-downturn_genes_GO_BP-Unnamed_28
Caption: (fGSEA) package, to interpret coordinate changes in the transcriptomes of 28m over 24m samples (**Supplementary File 2**)
Genes (25): ALDOA ATP5F1D CDC34 CHCHD10 COPS5 MCTS1 MRPL28 MRPS18A MRPS21 MRPS23 NDUFA3 NDUFA6 NDUFB9 NDUFV2 PAIP1 POLR2I PSMA5 PSMC2 PSMC6 RPL17 RPL41 RPS13 RPS5 UBC UQCRC2

Column: aging-14-203812-s003.xlsx-downturn_genes_GO_BP-Unnamed_29
Caption: (fGSEA) package, to interpret coordinate changes in the transcriptomes of 28m over 24m samples (**Supplementary File 2**)
Genes (22): COPS4 DCAF11 MRPL28 MRPS18A MRPS21 MRPS24 NDUFA2 NDUFA5 NDUFB8 NDUFB9 NDUFV1 PNO1 POLR2K PSMA4 PSMC3 RPL41 RPS13 RPSA SLC25A42 TEFM TIMM23 UBA52

Column: aging-14-203812-s003.xlsx-downturn_genes_GO_BP-Unnamed_30
Caption: (fGSEA) package, to interpret coordinate changes in the transcriptomes of 28m over 24m samples (**Supplementary File 2**)
Genes (23): COA3 MRPL23 MRPL28 MRPS21 MRPS7 NDUFA1 NDUFA3 NDUFB7 NDUFB8 OGT PIH1D1 PSMA6 PSMC2 PSMC6 RPL23A RPL41 RPS5 RPSA SLC25A20 SNRPB TIMM22 UBA52 UBE2R2

Column: aging-14-203812-s003.xlsx-downturn_genes_GO_BP-Unnamed_31
Caption: (fGSEA) package, to interpret coordinate changes in the transcriptomes of 28m over 24m samples (**Supplementary File 2**)
Genes (21): DNAJC19 GDAP1 MRPL23 MRPS18A MRPS21 MRPS7 NDUFA2 NDUFA8 NDUFB6 NDUFB7 NDUFC2 PNO1 POLR2L PSMA4 PSMC3 RPS25 RPS5 RPSA TBL1XR1 UBA52 UBXN6

Column: aging-14-203812-s003.xlsx-downturn_genes_GO_BP-Unnamed_32
Caption: (fGSEA) package, to interpret coordinate changes in the transcriptomes of 28m over 24m samples (**Supplementary File 2**)
Genes (19): MRPL23 MRPL43 MRPS21 MRPS7 NDUFA1 NDUFA7 NDUFB10 NDUFB6 NDUFC1 OGT PIH1D1 PSMC2 PSMC6 RPL23A RPS28 RPSA TIMM10B TIMM8B UBE2R2

Column: aging-14-203812-s003.xlsx-downturn_genes_GO_BP-Unnamed_33
Caption: (fGSEA) package, to interpret coordinate changes in the transcriptomes of 28m over 24m samples (**Supplementary File 2**)
Genes (20): COPS5 FIS1 IMMP1L MRPL43 MRPS18C MRPS7 NDUFB10 NDUFC2 NDUFS8 RPL23A RPS25 RPS29 RPS5 RPSA SRP9 TBL1XR1 THOC7 TIMMDC1 UBA52 UQCRB

Column: aging-14-203812-s003.xlsx-downturn_genes_GO_BP-Unnamed_34
Caption: (fGSEA) package, to interpret coordinate changes in the transcriptomes of 28m over 24m samples (**Supplementary File 2**)
Genes (19): MRPL43 MRPL44 MRPL52 MRPS18C MTX2 NDUFA6 NDUFB11 NDUFC1 NDUFS7 PINK1 PSMC2 PSMC3 RABGGTB RPL37A RPS25 RPS28 RPSA SRP9 UQCRB

Column: aging-14-203812-s003.xlsx-downturn_genes_GO_BP-Unnamed_35
Caption: (fGSEA) package, to interpret coordinate changes in the transcriptomes of 28m over 24m samples (**Supplementary File 2**)
Genes (21): EEF1G MRPL30 MRPL44 MRPL51 MRPL52 MRPS18C MRPS7 NDUFA5 NDUFB11 NDUFB5 NDUFS6 NDUFS8 PAM16 PSMC2 RPL23A RPL24 RPS25 RPS28 RPS29 TMEM11 UBA52

Column: aging-14-203812-s003.xlsx-downturn_genes_GO_BP-Unnamed_36
Caption: (fGSEA) package, to interpret coordinate changes in the transcriptomes of 28m over 24m samples (**Supplementary File 2**)
Genes (21): AIP ASB4 CSDE1 EEF1A2 EEF1G MRPL30 MRPL43 MRPL44 MRPL51 MRPL52 NDUFAB1 NDUFB4 NDUFB5 NDUFS7 PET100 RPL27 RPL37A RPS25 RPS28 RPS29 TOMM7

Column: aging-14-203812-s003.xlsx-downturn_genes_GO_BP-Unnamed_37
Caption: (fGSEA) package, to interpret coordinate changes in the transcriptomes of 28m over 24m samples (**Supplementary File 2**)
Genes (21): ASB5 CYCS EEF1D LARS2 MRPL30 MRPL51 MRPL52 MRPL53 MRPS18C NDUFA3 NDUFB3 NDUFB4 NDUFS4 NDUFS6 RPL24 RPL37A RPS20 RPS28 RPS29 SPCS1 TIMM23

Column: aging-14-203812-s003.xlsx-downturn_genes_GO_BP-Unnamed_38
Caption: (fGSEA) package, to interpret coordinate changes in the transcriptomes of 28m over 24m samples (**Supplementary File 2**)
Genes (17): EEF1A2 MRPL51 MRPL52 MRPL53 NDUFA2 NDUFB2 NDUFB3 NDUFS3 NDUFS4 RPL24 RPL27 RPL29 RPL37A RPP21 RPS29 SLC25A4 TIMM22

Column: aging-14-203812-s003.xlsx-downturn_genes_GO_BP-Unnamed_39
Caption: (fGSEA) package, to interpret coordinate changes in the transcriptomes of 28m over 24m samples (**Supplementary File 2**)
Genes (18): AURKAIP1 DNAJC15 EEF1A2 EEF1D ETFDH FXN IMMP1L LARS2 MRPL51 NDUFA1 NDUFAB1 RPL24 RPL27 RPL37A RPP21 RPS20 UBA52 UQCR11

Column: aging-14-203812-s003.xlsx-downturn_genes_GO_BP-Unnamed_40
Caption: (fGSEA) package, to interpret coordinate changes in the transcriptomes of 28m over 24m samples (**Supplementary File 2**)
Genes (17): ATP5PB AURKAIP1 EEF1A2 EEF1D MRPL51 MRPL53 NDUFAF5 NDUFB2 NDUFC2 RPL24 RPL27 RPL29 RPP21 RPS20 RPS21 SRSF2 UQCR10

Column: aging-14-203812-s003.xlsx-downturn_genes_GO_BP-Unnamed_41
Caption: (fGSEA) package, to interpret coordinate changes in the transcriptomes of 28m over 24m samples (**Supplementary File 2**)
Genes (16): CDC34 COX5B EEF1A2 GDAP1 MRPL51 NDUFC1 NDUFS3 RPL10 RPL24 RPL27 RPL29 RPL37A RPS20 RPS24 UBA52 UQCR11

Column: aging-14-203812-s003.xlsx-downturn_genes_GO_BP-Unnamed_42
Caption: (fGSEA) package, to interpret coordinate changes in the transcriptomes of 28m over 24m samples (**Supplementary File 2**)
Genes (13): ATP5MF AURKAIP1 COX5A KGD4 RPL24 RPL27 RPL29 RPL37A RPS20 RPS21 TTC19 UBA52 UQCR10

Column: aging-14-203812-s003.xlsx-downturn_genes_GO_BP-Unnamed_43
Caption: (fGSEA) package, to interpret coordinate changes in the transcriptomes of 28m over 24m samples (**Supplementary File 2**)
Genes (14): COX5B EEF1A2 IMMP1L MRPL18 RPL27 RPL29 RPS20 RPS21 RPS24 SMARCD3 SRSF5 TIMM10B UBA52 UQCRH

Column: aging-14-203812-s003.xlsx-downturn_genes_GO_BP-Unnamed_44
Caption: (fGSEA) package, to interpret coordinate changes in the transcriptomes of 28m over 24m samples (**Supplementary File 2**)
Genes (12): COX5A NDUFS8 NDUFV3 PINK1 PPID RPL10 RPL12 RPL24 RPL29 RPS21 RPS24 UBA52

Column: aging-14-203812-s003.xlsx-downturn_genes_GO_BP-Unnamed_45
Caption: (fGSEA) package, to interpret coordinate changes in the transcriptomes of 28m over 24m samples (**Supplementary File 2**)
Genes (12): KGD4 NDUFS7 NDUFV2 RPL10 RPL27 RPL36A RPS21 RPS24 SRSF6 TOMM7 UBA52 UQCRH

Column: aging-14-203812-s003.xlsx-downturn_genes_GO_BP-Unnamed_46
Caption: (fGSEA) package, to interpret coordinate changes in the transcriptomes of 28m over 24m samples (**Supplementary File 2**)
Genes (11): FYTTD1 KGD4 MRPL13 MRPL18 NDUFS6 NDUFV1 NDUFV3 RPL29 RPS21 RPS24 SLC25A34

Column: aging-14-203812-s003.xlsx-downturn_genes_GO_BP-Unnamed_47
Caption: (fGSEA) package, to interpret coordinate changes in the transcriptomes of 28m over 24m samples (**Supplementary File 2**)
Genes (10): MRPL11 MRPL18 NDUFA8 NDUFAF5 NDUFV2 RPL12 RPS24 SLC25A4 SMARCD3 UBA52

Column: aging-14-203812-s003.xlsx-downturn_genes_GO_BP-Unnamed_48
Caption: (fGSEA) package, to interpret coordinate changes in the transcriptomes of 28m over 24m samples (**Supplementary File 2**)
Genes (7): MRPL55 NDUFA7 NDUFS4 NDUFV1 RPL10 RPL12 RPL36A

Column: aging-14-203812-s003.xlsx-downturn_genes_GO_BP-Unnamed_49
Caption: (fGSEA) package, to interpret coordinate changes in the transcriptomes of 28m over 24m samples (**Supplementary File 2**)
Genes (7): KGD4 MRPL13 NDUFA6 NDUFA8 NDUFAB1 RPL36A RPS15A

Column: aging-14-203812-s003.xlsx-downturn_genes_GO_BP-Unnamed_50
Caption: (fGSEA) package, to interpret coordinate changes in the transcriptomes of 28m over 24m samples (**Supplementary File 2**)
Genes (7): MRPL11 MRPL13 MRPL18 NDUFA5 NDUFA7 NDUFS3 RPL13

Column: aging-14-203812-s003.xlsx-downturn_genes_GO_BP-Unnamed_51
Caption: (fGSEA) package, to interpret coordinate changes in the transcriptomes of 28m over 24m samples (**Supplementary File 2**)
Genes (7): COX20 COXFA4 MRPL11 MRPL55 NDUFA6 RPL12 RPL17

Column: aging-14-203812-s003.xlsx-downturn_genes_GO_BP-Unnamed_52
Caption: (fGSEA) package, to interpret coordinate changes in the transcriptomes of 28m over 24m samples (**Supplementary File 2**)
Genes (7): MRPL55 NDUFA3 NDUFA5 RPL36A RPL41 RPS15A SRSF1

Column: aging-14-203812-s003.xlsx-downturn_genes_GO_BP-Unnamed_53
Caption: (fGSEA) package, to interpret coordinate changes in the transcriptomes of 28m over 24m samples (**Supplementary File 2**)
Genes (7): COXFA4 MRPL28 NDUFA2 NEDD8 RPL13 RPL36A RPS15A

Column: aging-14-203812-s003.xlsx-downturn_genes_GO_BP-Unnamed_54
Caption: (fGSEA) package, to interpret coordinate changes in the transcriptomes of 28m over 24m samples (**Supplementary File 2**)
Genes (6): MRPL13 NDUFA1 NDUFA3 NT5M RPL13 RPL23A

Column: aging-14-203812-s003.xlsx-downturn_genes_GO_BP-Unnamed_55
Caption: (fGSEA) package, to interpret coordinate changes in the transcriptomes of 28m over 24m samples (**Supplementary File 2**)
Genes (6): COX6C MRPL11 MRPL23 NDUFA2 POLR2I RPL17

Column: aging-14-203812-s003.xlsx-downturn_genes_GO_BP-Unnamed_56
Caption: (fGSEA) package, to interpret coordinate changes in the transcriptomes of 28m over 24m samples (**Supplementary File 2**)
Genes (6): COQ7 MRPL55 NDUFA1 RPL17 RPS25 RWDD1

Column: aging-14-203812-s003.xlsx-downturn_genes_GO_BP-Unnamed_57
Caption: (fGSEA) package, to interpret coordinate changes in the transcriptomes of 28m over 24m samples (**Supplementary File 2**)
Genes (6): COX6C POLR2K RPL41 RPS15A RPS28 UQCRQ

Column: aging-14-203812-s003.xlsx-downturn_genes_GO_BP-Unnamed_58
Caption: (fGSEA) package, to interpret coordinate changes in the transcriptomes of 28m over 24m samples (**Supplementary File 2**)
Genes (7): COPS5 NDUFA7 NDUFAB1 POLR2L RPL13 UBC UQCRQ

Column: aging-14-203812-s003.xlsx-downturn_genes_GO_BP-Unnamed_59
Caption: (fGSEA) package, to interpret coordinate changes in the transcriptomes of 28m over 24m samples (**Supplementary File 2**)
Genes (7): CYCS MRPL28 NDUFAB1 POLR2I RPL13 RPL41 RPS29

Column: aging-14-203812-s003.xlsx-downturn_genes_GO_BP-Unnamed_60
Caption: (fGSEA) package, to interpret coordinate changes in the transcriptomes of 28m over 24m samples (**Supplementary File 2**)
Genes (5): CYCS MRPL28 RPL17 RPL23A RPS20

Column: aging-14-203812-s003.xlsx-downturn_genes_GO_BP-Unnamed_61
Caption: (fGSEA) package, to interpret coordinate changes in the transcriptomes of 28m over 24m samples (**Supplementary File 2**)
Genes (5): MRPL23 POLR2K RPL23A RPL41 RPS21

Column: aging-14-203812-s003.xlsx-downturn_genes_GO_BP-Unnamed_62
Caption: (fGSEA) package, to interpret coordinate changes in the transcriptomes of 28m over 24m samples (**Supplementary File 2**)
Genes (5): AIMP1 MRPL23 MRPL28 POLR2L RPS24
